Paper: PMC12540112
Gene lists read by software from the paper's tables and supplementary files (Rummagene). Names were converted to human gene symbols, whatever the organism studied; row order is not kept.

Column: Table1.xlsx-Tumor_c2-Supplementary_Table_1_Gene_signature_of_the_Tumor_C2_subpopulation_identified_in_hepatocellular_carcinoma
Genes (742): A1BG, A2M, AADAC, ACAA1, ACAT2, ACSM2A, ACTB, ACTG1, ACTL6A, ACYP1, ADH1B, ADH1C, ADI1, ADIRF, ADRM1, AGR2, AGT, AGXT, AHNAK, AHSG, AK6, AKR1C1, AKR1C2, AKR1C3, AKR1C4, AKR7A3, ALB, ALDH2, ALDH3A1, ALDH6A1, ALDOB, ALDOC, AMBP, ANAPC11, ANG, ANGPTL3, ANGPTL4, ANGPTL8, ANP32A, ANP32B, ANP32E, ANXA2, AP2S1, APCS, APLP2, APOA1, APOA2, APOB, APOC1, APOC2, APOC3, APOE, APOH, APOM, ARG1, ARHGAP11A, ARL6IP1, ARLN, ASF1A, ASF1B, ASGR1, ASGR2, ASL, ASPM, ASRGL1, ASS1, ATAD2, ATF4, ATP1B1, ATP5IF1, AURKA, AURKAIP1, AURKB, AZGP1, BAAT, BANF1, BAX, BCL2L12, BCL7C, BHMT, BIRC5, BLVRB, BNIP3, BOLA3, BTG3, BUB1, BUB3, C12orf75, C1QA, C1QB, C1R, C1S, C2, C21orf58, C3, C4BPA, C8G, CACYBP, CALM1, CALM2, CALM3, CARHSP1, CBX1, CBX3, CBX5, CCDC34, CCL20, CCNA2, CCNB1, CCNB2, CCT2, CCT3, CCT5, CCT6A, CCT8, CD14, CDC123, CDC20, CDC25B, CDC25C, CDC6, CDCA3, CDCA4, CDCA5, CDCA8, CDK1, CDK4, CDKN2A, CDKN2C, CDKN3, CEBPD, CENPA, CENPE, CENPF, CENPH, CENPK, CENPM, CENPN, CENPU, CENPV, CENPW, CEP55, CEP70, CES2, CFB, CFH, CFHR1, CFHR2, CFL1, CHCHD2, CHGA, CHI3L1, CIAO2A, CIP2A, CKAP2, CKLF, CKS1B, CKS2, CLIC1, CLSPN, CLTA, CLU, CMC2, CMSS1, CNIH4, COL18A1, COMMD4, COPRS, COPS6, COX5A, COX7A1, COXFA4L2, COXFA4L3, CP, CPB2, CPS1, CRIP1, CSE1L, CSRP2, CTSD, CTTN, CXCL2, CYB5A, CYCS, CYP17A1, CYP27A1, CYP2A7, CYP2C9, CYP2D6, CYP2E1, DBF4, DCTN3, DCXR, DDAH2, DDX39A, DDX46, DEFB1, DEK, DEPDC1, DEPDC1B, DEPP1, DHFR, DHRS4L2, DKC1, DLGAP5, DNAJA1, DNAJB9, DNAJC8, DNAJC9, DNMT1, DPM3, DTYMK, DUT, DYNC2I2, DYNLL1, DYNLT1, E2F1, EBP, ECT2, EEF1B2, EEF1D, EFNA1, EIF2S2, EIF4A2, EIF4E, EIF4EBP1, EIF5, EIF5A, ELOC, EMC9, ENSA, ENY2, ERH, ERO1A, ETNK2, EXOSC8, EZH2, F10, F2, FABP1, FABP5, FADS1, FAM133A, FAM50A, FBL, FBP1, FDPS, FEN1, FGA, FGB, FGG, FGL1, FKBP3, FMO5, FN1, FOS, FOXM1, FTCD, FXYD1, GATM, GC, GCHFR, GDI2, GGCT, GGH, GINS2, GLO1, GLRX3, GLUL, GLYCTK, GMNN, GNG5, GOLT1A, GPN3, GPRC5C, GPT, GRHPR, GSTA1, GTSE1, H1-10, H2AX, H2AZ1, H2AZ2, H3-3A, H3-3B, H4C3, HAT1, HAUS1, HBA2, HBB, HDAC2, HELLS, HGD, HJURP, HMGA1, HMGB1, HMGB2, HMGB3, HMGCS2, HMGN1, HMGN2, HMGN3, HMMR, HNRNPA0, HNRNPA1, HNRNPA2B1, HNRNPA3, HNRNPAB, HNRNPDL, HNRNPH3, HNRNPK, HNRNPM, HNRNPR, HP, HPD, HPN, HPRT1, HPX, HRG, HSD11B1, HSD17B2, HSD17B6, HSP90AA1, HSP90AB1, HSPA8, HSPD1, HSPE1, ID2, IDI1, IFITM3, IFT25, IGFBP1, IGFBP2, IGFBP3, IL32, ILF2, IMPDH2, INSIG1, ITGB1, ITGB3BP, ITIH1, ITIH2, ITIH3, ITM2B, JPT1, JUN, JUND, KHK, KIF20B, KIF22, KIF23, KIF2C, KIF4A, KIF5B, KIFC1, KLF6, KNG1, KNSTRN, KPNA2, KPNB1, LBP, LBR, LDHB, LEAP2, LGALS4, LMNB1, LRG1, LRP1, LRR1, LSM2, LSM3, LSM4, LSM5, LSM8, MACROH2A1, MAD2L1, MAD2L2, MAGOH, MAGOHB, MAPRE1, MARCKS, MARCKSL1, MAT1A, MCM3, MCM5, MCM7, MDK, MEA1, MED21, MELK, METAP2, MICOS10, MIS18A, MKI67, MND1, MNS1, MORF4L1, MORF4L2, MPHOSPH6, MRPL13, MRPL37, MRPL47, MRPL51, MRPS16, MRPS6, MT-ATP6, MT-CO1, MT-CO2, MT-CO3, MT-CYB, MT-ND1, MT-ND2, MT-ND3, MT-ND4, MT-ND4L, MT-ND5, MT-ND6, MT1E, MT1G, MT1X, MT2A, MXD3, MYBL2, MZT1, MZT2A, MZT2B, NAA10, NAA50, NAP1L1, NASP, NCAPG, NDC80, NDRG1, NDUFA12, NDUFB11, NDUFS8, NEK2, NELFE, NENF, NFKBIA, NHERF2, NHP2, NME1, NNMT, NONO, NOP58, NPM1, NQO1, NR1I3, NSMCE2, NSRP1, NTS, NUCKS1, NUCLEOLIN, NUDC, NUDCD2, NUDT1, NUDT5, NUF2, NUP37, NUPR1, NUSAP1, NUTF2, ODC1, OIP5, ORM1, ORM2, OS9, P4HB, PA2G4, PAFAH1B3, PAH, PAICS, PARP1, PARPBP, PAXX, PBK, PCK1, PCK2, PCLAF, PCMT1, PCNA, PCNP, PDCD5, PDIA3, PDK4, PDZK1IP1, PEBP1, PFN1, PGA5, PGD, PGP, PHB1, PHF19, PHGDH, PKM, PLAAT4, PLG, PLIN2, PLK1, PLOD2, PLP2, PNRC1, POC1A, POLD2, POLE3, POLR2G, POLR2K, PON1, POP7, PPIA, PPIB, PPIH, PPM1G, PPP1CC, PPP1R16A, PRAP1, PRC1, PRDX1, PRELID1, PRIM1, PRR11, PSAP, PSIP1, PSMA3, PSMA4, PSMA7, PSMB2, PSMB3, PSMB9, PSMC3, PSMD11, PSMD14, PSMD2, PSMD8, PSMG2, PSRC1, PTGES3, PTMA, PTTG1, RAB13, RAC1, RACGAP1, RAD21, RAD51AP1, RAD51C, RALBP1, RALY, RAMP1, RAN, RANBP1, RANGAP1, RBBP7, RBM17, RBM42, RBM8A, RBMX, RBP4, RCC1, RFC2, RFC3, RFC4, RHEB, RHNO1, RHOA, RHOB, RNASEH2A, RNASEH2C, RNPS1, RPA3, RPL21, RPL23A, RPL35, RPL36A, RPL39L, RPS21, RPS27L, RPSA, RRM1, RRM2, RRP7A, RUVBL1, RUVBL2, RWDD1, S100A6, SAA4, SAC3D1, SACK1D, SAE1, SAT1, SAT2, SCARB1, SCD, SDS, SEC11A, SEC61B, SELENBP1, SEPHS1, SEPTIN7, SERBP1, SERINC2, SERPINA1, SERPINA5, SERPINC1, SERPIND1, SERPINE1, SERPINF2, SERPING1, SET, SFN, SFPQ, SGO1, SGO2, SIVA1, SKA1, SKA2, SLBP, SLC25A5, SLC2A1, SMC1A, SMC2, SMC3, SMC4, SMPDL3A, SMS, SNRNP25, SNRPB, SNRPB2, SNRPC, SNRPD1, SNRPD2, SNRPD3, SNRPE, SNRPF, SNRPG, SOD2, SORD, SOX4, SPAG5, SPC24, SPC25, SPDL1, SRPK1, SRRM1, SRRT, SRSF2, SRSF3, SRSF6, SRSF7, SSB, SSBP1, STIP1, STMN1, SUMO2, SVIP, TACC3, TAGLN2, TALDO1, TCP1, TEX30, TF, TFDP1, TFF2, TFF3, TFPI, TFR2, TIMCC, TIMM10, TIMP1, TK1, TKT, TM4SF4, TM4SF5, TM7SF2, TMEM106C, TMEM123, TMEM14A, TMEM14C, TMEM176A, TMEM176B, TMEM45A, TMEM97, TMPO, TMSB10, TOMM40, TOMM5, TOP1, TOP2A, TP53INP1, TPGS2, TPM3, TPRKB, TPT1, TPX2, TRIP13, TROAP, TST, TTK, TTR, TUBA1B, TUBA1C, TUBA3C, TUBA4A, TUBB, TUBB2A, TUBB4B, TUBG1, TXN, TXNIP, TYMS, UBE2A, UBE2C, UBE2D2, UBE2I, UBE2N, UBE2S, UBE2T, UBE2V2, UFD1, UGT2B15, UPF3B, UQCC2, UQCRH, USP1, VBP1, VDAC3, VNN1, VPS29, VRK1, VTN, XBP1, XRCC5, XRCC6, YBX1, YWHAH, YWHAQ, YWHAZ, ZFP36, ZFP36L1, ZNF706, ZNHIT1, ZWINT
